Gene lists read by software from the paper's tables and supplementary files (Rummagene). Names were converted to human gene symbols, whatever the organism studied; row order is not kept.

Genes (235): SPTLC1, BTAF1, PEX5, RPF1, NSL1, UBA1, NIP7, NEO1, CCT7, RPS13, RPS2, TICRR, TRAPPC5, DHX15, RPLP0, MPHOSPH10, ACP1, UTP23, PCF11, CCT8, SCD5, UPRT, POLR3K, RPS5, EEF1A1, RPL3, EXOSC4, SRP14, DDX19B, CDC6, GTF2H4, COP1, SSPN, POLR2L, USO1, NRDC, SEC61A1, NLRP2, RBM28, POLR2G, NFS1, LYRM4, RPLP1, GDI1, BET1, GRWD1, ISCA1, PGS1, CD1A, PLRG1, RUVBL2, RRP9, WDR46, DENND2B, UBA2, RPL10, SAMM50, ALG14, DHX16, FDFT1, EFNB1, SPC24, SEPTIN7, PABPC1, TIMM9, ARRB1, POLR1C, SNU13, TBL3, VMA12, ARFGEF1, SUPT16H, TTI2, DR1, UTP15, POLR1F, RRP12, NCAPG, RRP36, RTP1, MRPL37, SH2D3A, RAB1A, TUBGCP2, PSMC1, NAF1, CDC37, DDX52, VPS45, ACO1, XPO1, CDC42, RFC5, POP1, VCP, EXOSC1, EXOC3, MCM4, RPL28, CEBPZ, COG3, IDS, DCLRE1A, MST1, FBP1, POLR2E, MCM7, RPL32, ATP6V1C2, PYCR1, MBD5, CDC42EP3, CCT5, MTG2, DBF4, YJU2, BCAS2, SNRPD2, RPL5, PWP2, NSMCE3, STX5, TEN1, LSM4, TIMM44, FHL1, MED11, MSMO1, TAF12, WDR12, NOP56, EXOSC6, MED4, POLR2C, NSF, POP4, USE1, BMS1, EXOSC9, MLST8, EBNA1BP2, SMC1A, COG4, RAD21, POLR2J, EIF1, LSM2, MOB2, SMARCC1, TRAPPC4, ADA2, RPS15, RPS3, SEC13, PSMC2, RUVBL1, PSMD3, TAF4, URB1, DOP1A, FUT2, MED22, DKC1, CDC20, CKS1B, TRAPPC3, ARL3, DTYMK, POU3F3, TIMM23, HSF1, SEC24B, SMC5, IMP4, NXT1, CLCN1, DHX8, SUMO1, POLR1A, TOMM40, ORC4, GUK1, IDI1, COG1, PET117, FRS2, TTC4, RRP1, SURF6, TGFBRAP1, PLCG1, UTP25, UTP6, MAK16, NOL6, NHP2, SUPT6H, ZNF787, TRAF3IP2, TRIAP1, SYS1, HAS1, VPS4A, AATF, WDR43, NOP10, BNIP1, SF3A3, PIGK, MRPL11, NMD3, EXOSC7, VPS53, FCF1, NAB2, TIMM10, RPL30, AQP9, CDC45, RNASE1, MCM2, UTP20, PDCD11, AFG2A, DSN1, PIGZ, NEDD4L, TCP1, OSGEP, EXOC5, DPM1, RPL18A, NOP53, PSMC4, MAP3K5
Column: supp_gr.246603.118_Supplemental_Table_S1.xlsx-gRNA_start_pool-Gene_Name
Caption: Supplemental Material

Genes (10): PWP2, SAP30, RPF1, STX5, COG3, MAK16, CAMLG, CHLSN, COG8, IMP4
Column: supp_gr.246603.118_Supplemental_Table_S1.xlsx-gRNA_query_plasmid-Gene_Name
Caption: Supplemental Material

Paper: PMC6442382
